Source: Rummagene, which extracts columns of genes from supplementary tables. Genes are given as human symbols even where the study used another organism, and not in the table's order.

Genes (10): ITGAX, ITGB1, ITGAM, ITGA11, ITGAV, ITGA4, ITGB2, ITGA1, ITGA5, ITGAL
Column: 41598_2025_89497_MOESM1_ESM.pdf-2-Integrin

Genes (12): ITGB3, ITGA2, ITGA5, ITGA1, ITGB7, ITGAX, ITGA8, ITGA11, ITGB1, ITGA4, ITGB2, ITGBL1
Column: 41598_2025_89497_MOESM1_ESM.pdf-2-Integrin_1

Genes (10): ITGA7, ITGA1, ITGA3, ITGA2, ITGA9, ITGA4, ITGA5, ITGA6, ITGA8, ITGA2B
Column: 41598_2025_89497_MOESM1_ESM.pdf-5-Integrin

Genes (12): ITGB2, ITGAV, ITGAD, ITGA10, ITGAL, ITGAE, ITGB1, ITGA11, ITGB4, ITGB3, ITGAX, ITGAM
Column: 41598_2025_89497_MOESM1_ESM.pdf-6-Unnamed_0

Genes (5): ITGB7, ITGB6, ITGBL1, ITGB5, ITGB8
Column: 41598_2025_89497_MOESM1_ESM.pdf-7-Unnamed_0

Paper: PMC11821851
